Source: Rummagene, which extracts columns of genes from supplementary tables. Genes are given as human symbols even where the study used another organism, and not in the table's order.

Genes (5): C2 C3 CD1A CD4 SLC25A5
Column: main.nxml-Table_1-Treatment

Paper: PMC10832477
